Paper: PMC12072338
Gene lists read by software from the paper's tables and supplementary files (Rummagene). Names were converted to human gene symbols, whatever the organism studied; row order is not kept.

Column: ijms-26-04392.nxml-Table_A2-Transcript
Genes (5): CRELD2, DNAJB11, HERPUD1, HSP90B1, MANF
